Paper: PMC8144574
Gene lists read by software from the paper's tables and supplementary files (Rummagene). Names were converted to human gene symbols, whatever the organism studied; row order is not kept.

Column: 41398_2021_1431_MOESM8_ESM.xlsx-Total_PCL-genes
Caption: 76 genes showed nonlinear associations with total PCL, with an estimated edf ranging from **1**  Supplementary Table 1
Genes (69): ANO6, ARG2, ARHGAP21, ARHGAP4, ARL6IP4, BOLA1, BRMS1, CAPN10, CAST, CBR3, CCDC149, CD68, CDKN2B, CHAMP1, CIRBP, CTTNBP2NL, DAZAP2, DNM3, DUS1L, EEF1D, EFCAB14, FASTK, GPAA1, HSPA1L, IFI27, IFI44L, IFRD2, IGF2BP3, LAMP3, LMLN, MAPRE2, MEST, MIGA2, MX1, NAT9, NDUFAF8, NOSIP, OAS2, PCED1A, PCYT2, PEX16, PLD1, PLEKHJ1, PPP1R35, PPP2R3B, QSER1, RAB6B, RAB8A, RASSF7, RHBDD3, RIN2, RSAD2, S100A11, S1PR4, SCRN2, SIGLEC1, SIVA1, SRRM1, STX12, TAF15, TBC1D10C, TBCC, TNFRSF25, TP53I13, TRIM52, UBN2, UBP1, USP18, ZAP70

Column: 41398_2021_1431_MOESM8_ESM.xlsx-Avoidance-genes
Caption: 76 genes showed nonlinear associations with total PCL, with an estimated edf ranging from **1**  Supplementary Table 1
Genes (48): AHSP, ALAS2, ANKRD9, ANP32B, ARG2, ARHGEF37, CA1, CCNDBP1, CHPT1, CMAS, CREG1, CTNNAL1, DPCD, EPM2A, ERFE, GABARAPL2, GFUS, GLRX5, H2AJ, HBD, HES6, HMBS, IFIT1B, ITLN1, LAMP3, MX1, MZT2B, OAS3, PAGE2B, PCTP, PITHD1, PNP, POLR1D, PRDX2, REXO2, RGCC, RNF175, RRAGA, SERPING1, SIGLEC1, SLC22A4, SLC2A1, SRXN1, STK11, TERF2IP, TFRC, TMCC2, USP18

Column: 41398_2021_1431_MOESM8_ESM.xlsx-Numbing-genes
Caption: 76 genes showed nonlinear associations with total PCL, with an estimated edf ranging from **1**  Supplementary Table 1
Genes (11): ARG2, ERFE, G0S2, HERC5, HSPA1L, LAMP3, MAPRE2, MX1, OAS2, RAB6B, USP18

Column: 41398_2021_1431_MOESM8_ESM.xlsx-Hyperarousal-genes
Caption: 76 genes showed nonlinear associations with total PCL, with an estimated edf ranging from **1**  Supplementary Table 1
Genes (44): ACTR3B, ANO6, ARG2, ATF4, ATP6V1A, BOLA1, BRMS1, C4BPA, CDKN2B, CHAMP1, DAZAP2, DUS1L, EEF1D, FASTK, GPAA1, HAPLN3, IFI27, IFRD2, LAMP3, LOC728743, MEST, MIGA2, MILR1, NAT9, NOSIP, OGFOD2, PAK2, PCED1A, PEX16, PIK3CG, PLD1, PLEKHJ1, PPP2R3B, RASSF7, SDC2, SIVA1, SPSB3, STMN3, STX12, TBC1D10C, TNFRSF25, TRMT2A, ULK3, ZAP70

Column: 41398_2021_1431_MOESM9_ESM.xlsx-Total_PCL-genes
Caption: Next, 1**2**  Supplementary Table 2
Genes (77): ADAR, ADISSP, AKT1, ALDOA, AMD1, ANAPC11, ANGPT2, APLP2, ARHGAP30, ARL6IP4, ASPM, ATG3, ATOSA, ATP1B4, AURKAIP1, BACH1, BANP, BTNL8, C10orf105, CASP1, CDC42SE1, CELF2, CHFR, CLK1, COMMD4, CPA4, CYBC1, DCUN1D4, DPEP3, DSC3, DYRK1A, EIF5A, EPOR, FAM107B, FLACC1, FUS, GJC1, GOLGA3, GSN, HPGD, IL4R, IQSEC1, ITGA2, KANK2, LILRA1, MAP2K3, MAP4K4, MROH1, NDUFAF3, NECAP2, NOL8, NOX4, OPA3, PARVB, PGAP2, PHF14, PPM1M, PRR13, RAPGEF6, RELT, RIPOR2, RPA2, RPL15, SERPINA1, SETMAR, SLC6A20, SNAPC2, STON2, TRIM4, UBB, UBXN6, XAF1, ZFAND6, ZNF182, ZNF33A, ZNF438, ZNF573

Column: 41398_2021_1431_MOESM9_ESM.xlsx-Re-experiencing-genes
Caption: Next, 1**2**  Supplementary Table 2
Genes (11): ANGPT2, BTNL8, CIZ1, CPA4, HDAC9, PARVB, POLD3, RUSC2, SIGLEC10, SURF4, UPF2

Column: 41398_2021_1431_MOESM9_ESM.xlsx-Numbing-genes
Caption: Next, 1**2**  Supplementary Table 2
Genes (29): ADAR, APLP2, ATP1B4, ATP2A3, AURKAIP1, BANP, CAPRIN2, COMMD4, CTPS2, DDX60L, IKZF1, IL1RAP, KAT8, MTCH1, PARVB, PDE4B, RAD51B, RIPOR2, RNF19B, RNPS1, RPL15, SENP7, SLC6A20, SPECC1, SURF4, SYNCRIP, TANK, UBB, VCF1

Column: 41398_2021_1431_MOESM9_ESM.xlsx-Hyperarousal-genes
Caption: Next, 1**2**  Supplementary Table 2
Genes (23): ADAR, AKT1, APLP2, ATP1B4, BANP, BTNL8, CDC42SE1, CELF2, CHFR, DYRK1A, EZH2, FAM107B, GJC1, GOLGA3, LILRA1, MAP2K3, PARVB, PHF14, PPM1M, PPP1R12B, RIPOR2, UBB, UBXN6
